Paper: PMC10636229
Source: Rummagene, which extracts columns of genes from supplementary tables. Genes are given as human symbols even where the study used another organism, and not in the table's order.

Column: mmc2.xlsx-S_11-Unnamed_9
Caption: Multimedia component2
Genes (26): DNMT1 GNMT DNMT3A MTHFR EHMT1 MAT2B TCN2 ADA PRDM2 MTHFD1 EHMT2 MTRR FOLR1 PON1 BHMT2 ADH1C MAT1A CBS TYMS APC CDO1 SLC19A1 MTR DNMT3B DHFR BHMT
